Paper: PMC9495924
Gene lists read by software from the paper's tables and supplementary files (Rummagene). Names were converted to human gene symbols, whatever the organism studied; row order is not kept.

Column: antioxidants-11-01728.nxml--Factor
Genes (10): ATM BRCA2 ATR OGG1 PARP1 TDG APEX1 BRCA1 FANCD2 MCM7
